Source: Rummagene, which extracts columns of genes from supplementary tables. Genes are given as human symbols even where the study used another organism, and not in the table's order.

Genes (8): RPS13, RPS15, RPS16, RPS17, RPS18, RPS19, RPS20, RPS21
Column: 42003_2025_8416_MOESM8_ESM.pdf-1-S9

Paper: PMC12222759
